Paper: PMC4146576
Source: Rummagene, which extracts columns of genes from supplementary tables. Genes are given as human symbols even where the study used another organism, and not in the table's order.

Column: pone.0105963.s001.docx-0-Subject
Caption: pair and all of their offspring (5 females and 5 males) (Table S1 in **File S1**)  Supporting methods (Text S1) and tables (Tables S1 and S2). (DOCX)  Click here for additional data file
Genes (7): C4B, ELANE, HSPA4, MITF, MMP12, POMT1, TGM1
